Paper: PMC11252485
Source: Rummagene, which extracts columns of genes from supplementary tables. Genes are given as human symbols even where the study used another organism, and not in the table's order.

Column: mmc2.xlsx-Sheet1-Unnamed_1
Genes (86): ABL1, ACE, ACHE, ADORA1, ADORA2B, ADORA3, ADRA1A, ADRA2A, ADRA2B, ADRB1, ADRB2, AGTR1, AGTR2, AVPR1A, BDKRB2, CACNA1C, CALCRL, CCKAR, CDK2, CHRM1, CHRM2, CHRM3, CHRM4, CHRM5, CHRNA1, CHRNA4, CNR1, CNR2, DRD1, DRD2, EDNRA, EDNRB, ESR1, GABRA1, GRIN1, GSK3A, GSK3B, HRH1, HRH2, HRH3, HTR1A, HTR1B, HTR2A, HTR2B, HTR2C, HTR3A, HTR4, HTR7, KCNE1, KCNH2, KCNJ11, KCNN1, KCNN2, KCNN3, KCNQ1, MAOA, MMP9, MTNR1B, NPY1R, NR3C1, OPRD1, OPRK1, OPRM1, P2RX3, P2RX7, PDE3A, PDE3B, PDE4D, PPARG, PTAFR, PTGER2, PTGFR, PTGS1, PTGS2, SCN2A, SIGMAR1, SLC6A2, SLC6A4, TACR1, TACR2, TNF, TSPO, UTS2R, VIPR1, XDH, ZAP70
